Gene lists read by software from the paper's tables and supplementary files (Rummagene). Names were converted to human gene symbols, whatever the organism studied; row order is not kept.

Genes (61): ADAMTS2 ASPN ATP1B3 BGN COL11A1 COL16A1 COL17A1 COL5A3 COL6A2 COL6A3 COL7A1 CSTA CTHRC1 DSG3 DSP FABP5 FGFBP1 FSTL1 GJA1 GJB2 IGFBP6 IL36G ISLR KLK10 KRT14 KRT16 KRT17 KRT5 KRT6A KRT6B KRT6C LAMC2 LOXL2 MMP14 MMP9 MXRA5 PERP PI3 PKP1 PKP3 PPIF RHCG S100A14 S100A16 S100A2 S100A8 SERPINB5 SFN SLC2A1 SLC7A5 SPRR1B SPRR2A SPRR2D SPRR2E SULF1 TGM1 THBS2 TRIM29 TUBA1C TUBA4A WNT5A
Column: ADVS-11-2306515-s001.pdf-1-COL6A1

Genes (51): ADIRF AGR2 APOD AZGP1 BPIFB1 BPIFB2 C1QA C3 CCL18 CCN5 CFD CLU CRISP3 CTSC DEFB1 FAM3D FCGRT FDCSP GPX3 IGFBP4 JCHAIN KLF5 KRT13 KRT19 KRT7 LAD1 LCN2 LTF MGP MUC5B MZB1 PI16 PIGR PLA2G2A PLAC9 PLTP PTGDS RNASE1 S100A7 S100A9 SAA1 SAA2 SCGB3A1 SLPI SSR4 TFF3 TIMP1 TNXB UPK3BL1 WFDC2 ZG16B
Column: ADVS-11-2306515-s001.pdf-2-JUP

Genes (41): A2M ACKR1 AQP1 ATP2A3 C1QB C1QC CCDC80 CCL19 CD14 CFB CHRDL2 CLDN10 CP CXCL12 CYBA DMBT1 F13A1 FBLN1 FOLR2 FTL GYPC IFITM2 IGFBP5 KLK12 KRT4 LRRC26 LYZ MSLN MT1M MUC7 NPDC1 PODN PTGIS RARRES1 SELENOP SERPING1 SOD3 SPDEF STAB1 TCN1 XBP1
Column: ADVS-11-2306515-s001.pdf-3-AQP5

Genes (36): ARHGDIB CCL18 CD52 CD53 CD74 CD79A CLU CORO1A CXCL13 CXCR4 CYBA DERL3 FUCA1 HERPUD1 HLA-DRA IGFBP3 ISG20 JCHAIN LUM LYZ MZB1 PIM2 POU2AF1 PTGDS RGS1 SEC11C SLAMF7 SMAP2 SRGN SSR4 TENT5C TMSB4X TSC22D3 TXNDC5 TXNIP XBP1
Column: ADVS-11-2306515-s001.pdf-6-IGLC3

Paper: PMC10966560
